Paper: PMC8045153
Gene lists read by software from the paper's tables and supplementary files (Rummagene). Names were converted to human gene symbols, whatever the organism studied; row order is not kept.

Column: Supplementary_Data2.xlsx-A7966-40__S5B-116_X184_amplicon-Unnamed_4; Supplementary_Data2.xlsx-A7966-41__S5B-116_X185_amplicon-gene_id; Supplementary_Data2.xlsx-A7966-42__S5B-116_X186_amplicon-gene_id; Supplementary_Data2.xlsx-A7966-43__S5B-116_X187_amplicon-gene_id; Supplementary_Data2.xlsx-A7966-44__S5B-116_X188_amplicon-gene_id; and 19 more
Caption: RNA sequencing are presented in Table SI. The corresponding raw data are presented in **Table SII**  Supporting Data
Genes (69): APEX1, ATM, ATR, ATRX, AURKA, BIRC5, BMI1, BRCA1, BUB1, BUB1B, BUB3, CCNA2, CCNB1, CCNB2, CCNE1, CCNE2, CCNF, CDC20, CDC25A, CDC25B, CDK1, CDK2, CDKN1A, CDKN2A, CENPE, CHAF1A, CHAF1B, CKS1B, CKS2, DCLRE1C, DDX11, E2F1, EME1, ERCC1, ERCC2, ERCC5, EXO1, FOXO4, KAT2B, LIG1, LIG3, LIG4, MSH2, MSH3, MSH6, NBN, NEK2, NPAT, PARP1, PARP2, PCNA, PLK1, POLB, POLD3, PPIC, PRKDC, RAD51, RAD52, RFC4, RPAIN, TP53, XPA, XPC, XRCC1, XRCC2, XRCC3, XRCC4, XRCC5, XRCC6
